Paper: PMC13759335
Source: Rummagene, which extracts columns of genes from supplementary tables. Genes are given as human symbols even where the study used another organism, and not in the table's order.

Column: 41594_2026_1875_MOESM4_ESM.xlsx-S2_Isoform_library-Gene; 41594_2026_1875_MOESM4_ESM.xlsx-S3_Imaged_isoform_pairs-Gene
Genes (28): SCYL2 NUMB DYNC1LI2 FBXW11 EEA1 APP ATXN2 SRC OCRL CLASP1 TNK2 CLTA DNM1L DCTN1 PPFIA1 DAAM1 SH3GLB1 PACSIN2 ROBO1 VAV2 SPAG9 SH3KBP1 AP1G1 SNX2 DCTN4 ANK2 EVI5 KIF3A

Column: 41594_2026_1875_MOESM4_ESM.xlsx-S3_Imaged_isoform_pairs-Comparison_name_in_plots_Figure_2A_etc
Genes (23): SCYL2 DNM1L PPFIA1 CLTA OCRL NUMB SH3KBP1 ATXN2 AP1G1 ROBO1 EEA1 SH3GLB1 SRC SPAG9 DCTN1 PACSIN2 TNK2 KIF3A FBXW11 DYNC1LI2 SNX2 DAAM1 ANK2

Column: 41594_2026_1875_MOESM4_ESM.xlsx-S7_SNX2_AP-MS_abundance-Gene_Names_primary
Genes (884): KIFC1 JUP S100A10 MYH14 KRT5 ITPR3 ERBIN TUFM ZNF512B TF RPS27 SSBP1 PSMD11 ATP1A1 DDX1 CEP290 SFPQ S100P SEC31A RPS23 RBM14 YBX1 TRIM28 GOLGA5 CORO1B KRT3 RITA1 APC CALD1 DDX41 SNRPB KRT15 VASP U2AF2 APOL2 XRCC6 KRT24 RBM28 PSAP CLIP1 ZGPAT AHNAK2 GNAI3 RAI14 MYBBP1A RRAS2 HNRNPH2 ACADVL KRT73 HCFC1 YWHAG MYH9 NUFIP2 SETX TBC1D15 CCT7 RPL23 ADRM1 PABPC1 HSPA1L HNRNPA1L2 RPS27A KRT79 CHMP2B FLNA KRT6C MRPL30 CAPZA1 KRT9 FOLR1 RAB1A ARHGAP21 ATP1A3 KRT20 MYL12A MORF4L2 ALPP C19orf53 PLEKHA5 CAD EIF3B CD55 SRSF6 SEPTIN9 SYNPO TUBB8B FLII KPLCE SNRPA WDR1 CAMK2A CALR H2AZ2 CENPE SNW1 RAC1 COL4A2 GNS H2BC12L PGM1 CPT1A MARCKS JMJD1C ILF3 PRPF38B KRT75 COL4A1 H1-2 EIF3CL RSL1D1 BIN1 EZR TUBB3 MYL6B PYGL GNB4 PDIA3 SUCLG1 GNB3 LIN54 NOLC1 TMA7 RBBP8 DSP TUBB6 PSMC1 INA ZRANB2 PSMD3 LIMA1 CDC42 KRT18 RPS6 LYPD3 HMGN2 TKT RPS16 EEA1 PHF12 GNAS KRT35 PCBP2 CLTCL1 CFAP44 KRT1 SNRPF TUBB1 LYZ GLUD2 NUP153 PHRF1 PSMB5 DENND2B ITGA1 SVIL DIDO1 GRN CASP14 KRT78 PPP1R12A DDX28 RPS24 SIPA1 XRCC5 NUMA1 SNX2 PXDN MARK1 TCP1 HNRNPA2B1 CDH10 ELOA PPIAL4A RPL13 TRDN H2AX ANXA1 SF3B2 MAP4 SLPI KPRP DDB1 SEMG1 AP2M1 PGK1 H2BC3 PHGDH COX4I1 SLK KIF20A VAPB SPTAN1 GNA11 PCBP3 TPX2 EFTUD2 MCCC1 CBX4 TUBA3C KRT71 ITPR1 PUF60 UBR5 RCN2 UBB FSCN1 TNS1 KIAA1671 H2AC21 DNAJA2 NONO PRRC2B LRRFIP2 ACLY RPS12 CORO1C POTEE TUBB2A SHROOM3 UBN1 FAM133B CD59 PSMC2 CACNA1D ALYREF NOP2 PSMA5 HNRNPAB CPS1 RBM27 ZNF878 PSRC1 ITGB1 PRSS56 EIF4B LUZP1 RPS7 NUSAP1 CFL1 RPL14 RALA RPL23A HNRNPK SIN3B CAMK2G AHSG WDR76 CLPP AURKB CDC73 POM121 AP2A1 MISP MAP7D1 NCOA7 CCNT1 PRRC2C DDX17 DNAJB1 EEF1G SNRPD2 ERC1 ATXN2 DSG1 EIF3H CCDC137 RPS4Y1 MARK2 FBXW11 PLRG1 KRT27 NIPSNAP2 RUVBL1 SRC RPLP0 SPATA31D1 NRAS GEMIN5 PSMD13 REL RPL35A HSPA9 SMNDC1 KRT7 CCT3 SNRNP200 LUC7L2 ACADM NCOR1 WAC PARP1 CTNNA1 SQSTM1 TFRC MTCL1 HSPB1 NPM1 LRIF1 HRNR LMNA RPS4Y2 CRTC3 THRAP3 PDAP1 RPL11 TUBB4A FASN KRT84 NAV2 MRPS12 SART1 LARS1 TUBAL3 FLNB SNTB2 SERF2 H1-6 KRT17 MORF4L1 MICAL3 RBMX KRT8 ZNF217 MBIP SLC6A15 LDHC STOM FLG2 ENO1 SACK1B DECR1 ZNF124 TPM2 SLAIN2 GNG12 PPP1CC IGF2R GATAD1 RAN SF3A3 ZFR LGALS1 SLC2A1 SLC3A2 RAP1A RBM26 KIF2A PQBP1 PC U2AF1 PRKCSH EWSR1 FLNC HSPA8 ZC2HC1A LANCL1 PLAUR RNF212B PHF21A SACS SPTBN4 CLPX TADA3 ATP4A LYN RAB13 EEF1A2 SRP9 CEP170 AP1B1 ATP12A UGGT1 TUBA4A GFAP SLC1A5 VDAC1 KRT12 CKAP2 HSD17B4 HADHA SSH1 SNX6 MYH11 GAPDH KRT13 SEC31B KRT19 DBN1 SNX1 PSMA4 EFNA1 P4HB ACTN2 HSP90B1 LTF H1-1 H3-5 H2AC1 PHLDB2 SPRR1B KRT37 GTSE1 TRAP1 HRAS RAB35 SPATA7 RPN1 THAP11 CXCR4 BSG PRPF6 EDIL3 SFN SRSF11 SERBP1 CCAR2 CMC1 SENP6 NCOR2 TPM4 PPP1CA CACYBP PNO1 QSER1 SPECC1L DLD C19orf47 HNRNPC PTBP1 HNRNPH1 EPPK1 CDKN2AIP RAB10 YEATS2 BOD1L1 RBBP7 ALDH18A1 PYGB CLTC LASP1 PSPC1 DDX3X CFL2 RAB34 ALDOA ACTR1B SF3A1 YES1 CAT FH PTMA ACTN1 PWWP2A GNAL PSMA8 EEF2 PCCB S100A8 NUCLEOLIN LBR ATP5IF1 RBBP4 CCDC59 DLST ALPG VAPA SPTB CSE1L LARP1 LIMCH1 ZC3H11A DYNC1H1 PPP1R10 ARFIP1 PRRC2A PRPF3 IGLL5 GFPT1 STIP1 TUBB PCBP1 HFE ENO3 TAF15 CLASP2 NEK9 PRKAR2A KRT28 GAS2L3 H2AC7 KIF14 SF3B1 RACGAP1 ACTBL2 UBA52 TMPO CTNND1 BIN3 GIGYF2 CTSA PHB2 DSG2 PSMA3 CTTN RRP1B RPL19 GIPC1 FUS YWHAB MYH2 LRRC59 NDUFA7 H2AC6 ADNP HIVEP2 PHF3 HSP90AA1 KDM5A CISD3 COL7A1 RBBP5 KAT14 STEAP4 SRSF4 HNRNPU MTUS1 SMC4 RPS4X ATP2B1 SEPTIN7 CA9 NOTCH2 WDR5 YWHAH POTEF PACSIN3 SNRPB2 SLC16A1 RPS9 ANXA2 TXN MARCKSL1 COL4A5 SET PML DSTN HSP90AB1 CKM ESCO2 RAP1B HSPA6 GTF2I H1-4 ATP5F1C RPS3A RPS25 RAC3 TNS4 HIVEP1 SF3B3 KRT4 BUB3 FBL CCT4 PSMC6 PDIA6 RABEP1 JARID2 RPS3 H1-5 GNB2 RPS19 CDK12 DNAJB4 TUBA8 NFRKB RTN4RL2 LMO7 HNRNPR SNRPD3 GANAB CD44 GCN1 RPL30 CCN1 HSPA5 DSC1 LDHA PRPF8 PALM BAG2 GNAT2 INF2 PICALM BASP1 GNAI2 CNOT12 MYO5B FAU KIF5B TPI1 KRT14 SNX32 H3-4 HNRNPA1 KRT25 MAP7 ERH ZC3H11B RBMXL1 CXXC1 NAV1 PSMA7 YWHAZ TRIM33 BST2 H2BC26 ARGLU1 PRPF40A YWHAE DNAJA1 CORO6 SH3PXD2A AMBRA1 S100A11 PLEC RPS11 P3H1 RNF169 CAMK2D RAB8A CD2BP2 KRT77 MAP7D2 CAPZB SERPINH1 GNA14 PLOD3 PAWR ENAH H2AC12 EIF4ENIF1 MYO1B ATP5F1A LDHB PCCA IMMT RHOA PPIB RBMXL2 TPM1 SPTBN1 GLUD1 EIF4A1 ANXA11 EMSY PHLDB1 RBM33 MED1 SNX5 CHCHD3 H2BC11 TUBA1A GNB1 TRIM21 HNRNPF HPX S100A9 RPL37A SRPRA C1orf35 RPS27L MTG2 DDX5 DHX15 MYO1C RPL38 UQCRC2 CLTA TCF20 ALB MYO18A PRPH MCAM TANC2 SNX4 COLGALT1 SMARCC2 COBL AIFM1 CCT2 H2BC5 IQGAP1 TAB2 PSMA2 HNRNPUL1 SF3B6 ACACA SDF2L1 HLA-A SSR4 KRT85 KRT76 HSPA2 CANX PKP1 SPECC1 TMOD3 UBN2 ZNF638 CALM1 KRT2 ARG1 EIF2S3 GRPEL1 TJP1 RBBP6 PRKDC SUB1 PDE3A DYNC1LI2 HSPA1A PHF5A PSMD1 VIM SLC7A5 TRIM66 PSMA1 ECH1 SYNCRIP S100A4 LIPE HTATSF1 TUBB8 EEF1A1 DDX6 CD109 POP1 RPLP2 POTEI SHMT2 KIF26A VWF RPS19BP1 PSMA6 BCLAF1 MPRIP AIMP2 HSPE1 KRT10 SBSN PPP1CB H1-3 DDX46 WNK1 KIF18B TCOF1 RBM25 ILF2 RPS10 RPS14 AHNAK PROSER2 SCRIB FLOT2 RUVBL2 DES PSMD2 SH3BP4 TPM3 DR1 LGALS3BP SNTB1 YWHAQ FEN1 PLOD1 PLOD2 NEFH RANBP2 PALM2AKAP2 ASH1L HNRNPM PALLD CRACD DCD PGAM1 PRNP BCAP31 DTL CKAP2L EDC4 KRT16 RPL8 CTNNA2 VDAC2 RPS8 CYCS CPSF7 GSTK1 ACTA2 PSMC5 ACTB RBM39 GNAI1 FYN FLG SPTBN2 MYPN DNAJA3 MAP7D3 PPP1R18 RPL24 TMEM109 KRT72 RPS15A FLOT1 TPR MARK3 TUBA3E SRP14 CAMK2B VPS16 POLDIP3 UTP11 LSM14A KRT6B CHD9 PPIA ESYT1 TUBA1B CGA ACTN4 H2BC1 ALPI H2BC13 OGT KIF20B SPTY2D1 PKM POM121C MYL6 IWS1 TROAP PRDX1 MYH10 HCFC2 SKP1 ARID5B NEXN POLDIP2 KRT80 MDH2 PA2G4 PPP1R9B TXNDC5 RPL22 HSPD1 SLC38A1 TTF2 ATP1A2 RPL12 SNRPA1 ACTN3 SF3A2 KRAS AP2B1 KRT6A CPM RAC2 TJP2 PRPF31 ATP1A4 MYL9 ZZZ3 EPRS1 GNAT1 CCSER2 MYOF CCT8 TUBA1C ATP5F1B TUBB4B PSMB6 COL2A1
